Paper: PMC3610748
Source: Rummagene, which extracts columns of genes from supplementary tables. Genes are given as human symbols even where the study used another organism, and not in the table's order.

Column: pone.0060099.s006.xlsx-Table_S2-Unnamed_4
Caption: novel SNPs discovered from our direct DNA sequencing experiment were deposited in GenBank (http://www.ncbi.nlm.nih.gov/genbank/) (**Table S2**)  Novel SNPs discovered from DNA sequencing. Observation, chromosome, gene name, SNP ID, rs number, and ss number are shown. Eighteen novel SNPs discovered from our direct DNA sequencing experiment were deposited in GenBank. Their ss numbers are listed in the last column of this table.(XLSX)  Click here for additional data file
Genes (6): CACNG2, PTK2B, DAO, NRG1, DPYSL2, DISC1
